Paper: PMC9087999
Gene lists read by software from the paper's tables and supplementary files (Rummagene). Names were converted to human gene symbols, whatever the organism studied; row order is not kept.

Column: Data_Sheet_1.docx-1-Target
Caption: grimace scale (RGS), posture, locomotion, appearance, and temperament (10). Pain scoring is detailed in **Supplementary Table 1**  Click here for additional data file
Genes (7): IL1B IL6 MMP9 TNF TNFRSF11A TNFRSF11B TNFSF11
